Gene lists read by software from the paper's tables and supplementary files (Rummagene). Names were converted to human gene symbols, whatever the organism studied; row order is not kept.

Genes (11): CXCL5, CXCL8, CXCL1, CXCL3, CXCL16, CXCL10, CXCL11, CXCL6, CXCL12, CXCL13, CXCL2
Column: medicina-57-01141.nxml--Chemokine
Caption: the C-C chemokines, its receptors and main function in cervical cancer is presented in **Table 1**  Summary of the C-C-chemokines, its distribution, and the main function in cervical cancerCCR-2CCR-5CCR-4CCR-7CCR-6

Genes (5): CCR7, CCR4, CCR6, CCR2, CCR5
Column: medicina-57-01141.nxml--Receptor

Paper: PMC8619382
